Source: Rummagene, which extracts columns of genes from supplementary tables. Genes are given as human symbols even where the study used another organism, and not in the table's order.

Genes (101): PAG1 ZNF410 FAXDC2 CCL5 ZBTB4 ADD2 IL17RD CTSB ADGRG6 FAM8A1 SEMA3D BCL2L1 LYPD1 GIPC2 EGR1 ELP5 SLFN13 RHOBTB3 C2CD5 FBXO4 YPEL2 ZNF92 MANEAL STRN CCNA2 CD86 DHFR2 KRT10 MOB3B HAS3 FBXO8 GNAI1 CHEK1 PALM2AKAP2 CTNND1 WWOX NT5E UBE2W DLC1 RTKN2 CLDN11 TYSND1 CEP72 RGMB TAF9B PCDHA6 SCD CAMK2D ASIC2 FER FZD1 YWHAE SH3PXD2A BRCA2 NDE1 PPFIA1 SSR1 BRCA1 PCDHA12 MITF SYNGR1 MN1 LCLAT1 SLK SPTLC2 FAM199X PCDHA10 SLC12A6 AQP1 CASK LNPK PCDHA13 THAP5 ZNF813 RBMXL1 TMPRSS5 C1orf21 TMEM248 RACGAP1 CNTN1 MTMR9 TMED7 OLFML2A CEP20 PDZD2 PCDHAC2 TPD52 PCDHA11 PHTF2 C3orf52 TMEM154 BCL11B PTK2 PRKACB CARHSP1 PCDHAC1 MARK1 PCDHA8 TTC33 SESN3 RDX
Column: pone.0021646.s004.xls-cor146a-Gene_Symbol
Caption: 101, 79 and 176 putative targets of miR-146a, miR-324-5p and miR-203, respectively (Figure 1, **Table S4**)  Differentially expressed targets of miR-146a, miR-203 and miR-324_5p. The file consists of multiple sheets, for each microRNA analyzed. The Agilent probe id, the Entrez gene id, the miRNA correlation and the gene symbols are reported.(XLS)  Click here for additional data file

Genes (175): TBC1D1 CTSC CADPS2 HPS3 HNRNPDL ZNF813 PIGF ELL2 PRNP GJB2 CTSA CXCL2 PLPP3 SLC26A2 PCBP2 ZFP36L1 IRF1 F2R POLI G3BP2 TMEM25 DNAH5 KYNU CHSY1 EIF2AK1 NEDD4L ZNF516 PPHLN1 ARID2 POLR1F PPA2 PIK3CD TBL1XR1 HDAC9 ZBTB14 CDH5 GNA12 GLI3 IFIT1 HMGN1 EHF ABTB2 IRAK2 HDGFL3 CSGALNACT1 ETS2 LYST VAPA RPL22 C1RL DYRK1A ELMOD1 NABP1 BMAL1 SOSTDC1 WIPI2 XPR1 JOSD1 SUN1 PTPN2 ANAPC13 PRKD3 SPIRE1 RALBP1 ARL10 ANTXR2 ZFC3H1 IL1RAP SMO TEPSIN GULP1 ANKMY2 SMARCA1 MPPED2 ZC3H12C DCN PTGS2 AMOT COL8A2 CTDSPL KMO ICE2 ZNF320 SLC9A9 SOWAHC GPRC5B POF1B CCDC126 ADAMTS6 TNC IL6 YWHAH DAB2 VAT1 PRELID3B PPARA VCF1 CHAF1B ENAH TGFB2 LXN WASHC4 SYNPO ITPR2 PDGFD CXCL3 TRIM22 TRIO ARIH2 NEDD4 TMEM237 H2AZ2 ANO6 GRB14 MET SLC7A11 TMX4 IL1A PIGR TGM2 NFIB CDC42SE2 CTSS FNDC3B BIRC5 PSD3 HLA-DOA CCND2 TEF MRPL19 HS2ST1 RSRC1 MICAL2 FAM153A ABI3BP RASSF6 RHOQ ATRN OSBPL3 PARVA PXDN GXYLT1 CLDN1 ZNF618 SHROOM3 KLRC1 CXCL1 DUT PLGLB1 PPP1R2 PRDM2 ITGAV ITGB8 SMG1 TC2N SLMAP HMGB1 PLGLB2 WNT4 TTC22 SLC12A7 VIPR1 ERAP1 CIBAR1 ICA1L PXK HLA-DQA1 ADGRA3 JCAD FSTL1 DOCK10 CLIC4 CYCS HP1BP3 ZWILCH
Column: pone.0021646.s004.xls-cor203-Gene_Symbol

Genes (77): PRDM2 AFG3L2 VANGL1 MYEOV GFI1B IL27RA SERPINB6 DBNDD2 SLC26A2 MPPED2 CDH1 NAA16 SOD2 CD99 H2AZ2 TNK2 ICOSLG RBM18 GLI3 IRF1 ZNF597 SMO KLF3 CCL2 VDR POF1B ITGAV CDH2 DAPK1 CDC42SE2 SATB1 ADAMTS6 BASP1 EIF2S2 ALDH1A3 PLGLB1 MAD2L2 TEF ACOT11 SMG1 CTSA ZNF264 PRNP LIPG NFIB RNASEL EMILIN2 HLA-A SYNPO B3GNT3 KIF13B RUNX1 PLPP3 IL36G OPTN LFNG KMO SRGAP2 ELF3 NFKB1 HLA-DOA NEK3 ZNF618 ANTXR1 PSD3 RILPL2 PDE7A ANOS1 SHROOM3 TGFB2 CYTH3 GSTM4 PORCN PIK3CD SDR42E1 RBM15B SYTL3
Column: pone.0021646.s004.xls-cor324_5p-Gene_Symbol

Genes (303): LCP1 ARID5B ADSS1 ME2 PGCKA1 HTRA1 PIGR C3 TNC NMB VSNL1 SIPA1L2 RASSF6 NEFL THBS1 SDR42E1 PRKACB GRB14 AGTPBP1 PIGY CYCS VEGFC CNTN4 LARGE1 ZBTB4 CMKLR2 CST6 PTGS2 APCDD1L KANK2 PTTG1IP NEURL3 GJB2 NSFL1C BID ARHGAP26 CDC42 CKB ULK1 PPP1R3C PARD6G ATP5F1E FOXE1 DTX4 CDC42BPG RHOBTB3 PIGF NFE2L3 SLC26A11 TACC2 BIRC3 MCRIP2 MALL EIF2S2 TRIM31 CCNL2 SLC44A4 C2CD2 PIK3C2G POPDC3 CYP26A1 GIPC2 DUSP10 C14orf132 S100A7 FADS1 GALC SSPN TLR2 TFPI2 ALDH2 SFMBT2 ANXA2R ID4 MOCOS TMPRSS11E BTBD16 LACTB C6orf58 SESTD1 GBP4 RFTN1 CBLB PTPRZ1 PPT2 AQP3 TSHZ3 SYNDIG1 KLK11 ACOT4 CXCL1 ZZEF1 DVL2 HIF1A PRSS3 ST6GAL1 MYH10 MANEAL MGMT GAS1 JUNB DLX2 GNPTAB KLK13 CALB1 RELB PDZK1IP1 PODXL FABP5 REEP3 MAGED1 MPP1 GPRC5B SETBP1 UBA7 MBOAT2 PDIA4 C1orf159 GBP1 RARRES1 RRM2 SLC13A3 PLK1 NUFIP1 MYEOV PBX1 BCL11B CMTM3 CENPU OLFML2A PRSS2 SPOCK1 LXN MAGEC2 KIF26A HDAC9 OLR1 TGM1 JCAD ZNF22 KYNU APEX1 IL32 ADORA2B PORCN FLI1 SAA4 SERPINB7 BMP7 STEAP1 ABCC3 DTL ELL2 ZSCAN18 TMEM25 ACOT11 TLR1 IL36G CA2 FBP1 WASHC2C LNPK TOM1L2 CTSV RAB24 ZC3H12A NDN ACAT2 CAVIN2 ID1 NANOS1 RTN4R ATP1B3 ARHGAP5 SOD2 ENAH RUNX1 XDH APOL3 DNM1 BNIP3 SORCS2 CSGALNACT1 PTHLH MTARC2 TIMM8B RHBDL2 FLCN CNOT7 HLA-F SEH1L SLC22A3 IL23A DPYSL3 FOXO1 SYNGR2 MICALL2 PI3 ITGAV CYB561D2 ADAMTS6 COBLL1 KMO SOX9 DNAH5 LYPD1 STARD4 FAM171B SEMA3A SLC7A8 CDH5 AKT3 TC2N KRT4 SAA2 SIM2 IGFBP3 KAZALD1 MITF TOX2 ACSL5 LRP1B CCDC126 MYADM SMO SNX21 EXOC3L4 ALKBH5 CCL2 SERPINB13 RAB17 KTN1 AREG PTPN2 LCK SPON2 BACE1 CAMK2D HDGFL3 EMILIN2 SLC39A8 FN1 DOCK10 RASGRF1 EPB41L4B HEY1 SYT17 ID2 ZBTB10 SEMA6D HORMAD1 EDN2 ALKAL1 MMP12 SPINK5 IL6 NRIP1 ANKRD29 CADM1 MYL5 XK CCL20 SAMD9 HAS3 GRIK2 ZP3 TTC39C RRN3 PTN IL13RA2 RASIP1 IDO1 PRICKLE1 GNA12 PSTPIP2 CYP4B1 VAPA CEP15 DCN ZMIZ2 TMC4 HMX2 VNN1 AMOT TTC33 SMPDL3A ATAD2 SEMA5A ICA1 SNCAIP TBL1XR1 TM6SF1 KRT80 TNIK PDZD8 SSU72 IRAK2 WRN PITX2 ANXA10 TNFAIP3 NFKBIE MPPED2
Column: pone.0021646.s001.xls-mRNA0h-GeneName
Caption: control cells after different durations of E5 induction in HaCaT cells using genome-wide microarrays (**Table S1**)  Differentially expressed mRNAs. The file is composed of multiple sheets, for each time point analyzed. The Agilent probe id, the gene name and its description are shown. Moreover, the log fold change, the average expression, the t-test value, the p-value, the corrected p-value (after Benjamini and Hochberg post hoc correction) and the B values are also reported.(XLS)  Click here for additional data file

Genes (340): SLC26A2 ZNF320 ENAH SLC2A9 SAMD9 PRICKLE1 TBL1XR1 FAM171B GNPTAB CEP95 GPRC5B NFE2L3 PIGN BIRC3 VAPA HR ZBTB14 SEMA6D TBCEL IL6 GDI2 USP4 CCL28 FZD1 FOXE1 H6PD KLHL23 CARHSP1 LYN ERRFI1 TP53I11 UBD CADM1 DOCK10 FNDC3B HNRNPH1 CHMP4A PXK DHRS4 CNTN4 EGR1 GALNT18 MPP1 ELP5 TRAPPC10 ZDHHC11 NEXN LARGE1 PLEKHH2 SREBF2 MMP12 CSGALNACT1 MED23 SPINK5 BCAN SERPINA3 TBC1D1 SPATA17 PDZK1IP1 CCT6A DQX1 S100A7 WWOX BMAL1 MGMT SMPDL3A KMO IL18 SYNDIG1 PLAAT2 TM6SF1 CENPQ TNC CDC42SE2 VEGFB CDH2 SMAD4 BAMBI HPSE HECTD2 SLMAP CD40 SMG1 CFH SP100 XPA TLR2 SEH1L TLCD3A SQOR ZNF587 SATB1 SAA4 GTF2H1 PXDN C14orf132 FHOD3 CYP4B1 CCL2 DAAM1 SYNE2 ZSCAN18 ITGB8 ZMIZ2 C1orf21 SETBP1 SLFN11 ZNF597 FANCF GJB2 PODXL SLC20A1 FBP1 TMPRSS5 TRIM37 LMF1 ZNF300 PLOD2 SORCS2 FABP3 ZNF488 CFHR3 NFKBIE UBL3 ASAP2 METTL2A ZNF22 S100A8 KYNU SEMA5A GBP1 CA2 GALC AMDHD2 WDR1 MOCOS CNTNAP2 UGCG ZNF552 ARMCX6 PRPF38A CALCOCO2 SIX1 XG ZC3H12A CSNK1A1 PTPN2 NEURL3 TRIO BCL2L1 FSTL1 BMP7 SLC68A1 SLC7A11 SPIRE1 SLC25A4 TPCN1 ANXA2R ANKIB1 CCL5 TSHZ3 AGTPBP1 SPRR1A ERAP1 BACE2 NDN WASHC4 EMILIN2 SLC7A8 DYRK1A LY96 ZNHIT2 MITF POLR3C AMDHD1 EPB41L4B GAREM1 TPST1 SAA2 RASIP1 ALDH2 SLC44A4 CEBPB FLI1 ADSS1 CEBPA PIGR ATPAF2 EDN2 ANKRD29 PCDH7 MORC3 TFPI2 SLC12A6 FN1 GPSM1 GNAI1 TYSND1 SYNGR1 XK CLIC4 RPL22 RHBDF2 PAG1 UQCRC2 MAMLD1 FUT3 DNM1 ICE2 PITX2 KLK1 AFG3L2 ELMOD1 KLF3 ZNF655 XDH MBOAT2 PBX1 CCDC126 CCNL2 ENTREP1 VNN1 ITPR2 ATP1B3 ABCD3 GLI3 INPP5D CAMK2D S100A9 LARS1 MTARC2 COPB1 S100P C1S RESF1 NFKB1 DFFB ST6GAL1 NHEJ1 MKNK2 LYPD1 ITGAV ZNF544 INHBA PMEPA1 ANTXR2 WNT4 PPP1R2 IFNGR1 TC2N ID2 HSPB3 HS1BP3 MARK1 CSDE1 ZBED5 RBM18 PTGER4 PLA2G7 ACOT4 GNE CMKLR2 ADAMTSL3 KBTBD6 LCK BCL11B ARHGAP26 PRKD3 P2RX5 SNURF LYST HNRNPDL SNRNP27 ICA1 TDRP NR2F1 ZDHHC2 SDR42E1 IKBKE SSPN ZC3H12C PPP2R3B OLR1 MLXIPL NAA16 C3 NRIP1 BTBD16 NEDD4 CYTH3 NEK3 INA MTUS2 ANXA10 TCEAL1 RCN1 SLC13A3 HDAC9 HORMAD1 SCD5 CFB TINCR TMEM200A ZP3 TMEM25 ACO1 GBP2 IL13RA2 CCDC88A DNAH5 SPON2 ANKRD36B CCDC191 BMAL2 TMEM97 FBXO4 SYT17 LMO2 LIPG C6orf58 ABTB2 VAMP3 FGD4 ZNF516 APCDD1 KAZALD1 JUNB MAGEH1 FEM1B FAXDC2 RFK MPRIP SPRR1B HAS3 BID THEM6 SESN3 ZNF264 PARP8 CXCL2
Column: pone.0021646.s001.xls-mRNA2h-GeneName

Genes (56): TPST1 ZNF22 SEMA5A ZNF630 VNN1 CFAP251 SYT17 H4C13 SEMA6D S100A8 LYPD1 BBOF1 PDZK1IP1 FOXE1 CA2 DPYSL3 ANK1 MARK1 EDN2 SOX2 FBXO32 KYNU MTARC2 PTPRZ1 SAA4 CSGALNACT1 SAMD9 CADM1 CAMK2D KMO POPDC3 PMEPA1 OLR1 FDCSP ZP3 AGTPBP1 MPP1 IFT172 UBD ID2 CCL2 TNC TMEM25 ID4 NMB CSRP2 TTC33 CYB5A MMP12 SCD5 NPNT TLR2 ACOT4 CDK11B EMILIN2 PGCKA1
Column: pone.0021646.s001.xls-mRNA4h-GeneName

Genes (447): CEP15 RDX CIP2A ZNF300 FABP5 RGMB MYH10 CHMP4B USP13 MKI67 NOS3 PAPLN NID2 FANCA TMC4 CDCA8 ID2 TNFSF10 AP3D1 MMS22L CDC23 POLQ PXYLP1 LARGE1 TNFAIP2 JCAD ZFHX3 POLE2 HLA-DRB1 TCF7L1 PRKACB NLN SSR1 TRIM2 ADAMTSL3 ARID5A CXCL3 PLAAT2 RFFL FOXE1 CASP4 LLGL1 OLFM4 CDC25A ECT2 VIPR1 CDH1 HTR1D PLAAT3 CEP20 KIF2A PTHLH HP1BP3 TBC1D1 CA2 CLDN1 EFHB PSD3 ZFAND2A KLK3 CALD1 CCDC3 CENPE MN1 MTBP SESN3 ID1 ISLR MCM10 NCAPG ALAD REEP3 SPRR1A CCND2 TNK2 DBNDD2 POGLUT2 DEPDC1B OXCT1 DTD2 IFI30 KRT222 CENPN GRIK2 AHCY MPP1 CDKN1C NINJ1 CENPI HS2ST1 GGT1 CENPQ C1S MOCOS SEMA3D GOLT1B KIAA1958 LRR1 CD70 PNRC1 MBOAT2 FBXO5 MAFG NCBP3 CFB SKA3 CLCA2 HIF1A FILIP1L CCDC93 MRPL42 PRMT5 RRM2 CDCA7 SEL1L PALM2AKAP2 TRIM34 LYPD5 TMEM38B CASP8 AGTPBP1 SLC25A40 C9orf40 CMTM4 JOSD1 LACTB FKBP9 ADAM10 SLC29A4 VCF1 GRHL3 MELK GFRA3 BRCA2 POC1A DSCC1 TTC33 AQP1 UBE2W BHLHE41 ATAD5 PIMREG CENPU PMEPA1 WFDC2 NOL4L OPTN WDHD1 DAB2 DHTKD1 TMPRSS11E ERCC6 SFMBT2 SLC7A8 NEDD4 LCLAT1 SPTLC2 MEX3D KCTD9 ACOT4 SLC2A9 CTSS SLK CEBPB THAP5 KRT84 WDR76 UBQLN1 OSR2 AMOT FAM8A1 FITM2 NFKBIE KMO HPRT1 CADM1 SAT1 SPINK5 COBLL1 RPS6KA5 TRIM22 FYN N4BP2L2 GGTLC2 ZNF630 COPS8 XG MIS12 ARMCX1 PTPN2 CEP126 BIRC3 AGAP9 LHX2 TINCR HSPA8 ITGA4 ELOVL4 FDCSP RTKN2 RASIP1 TSHZ3 HELLS GDA SLFN11 VWA1 C14orf132 RAD54B DSTYK PSMA1 TPMT APCS PIK3CD DEPDC1 SLFN13 AASDHPPT SKA2 ABCA6 H2AC19 TSR1 SATB1 PDGFD NR2F1 UBA7 SAA4 SNCA ORC6 ATXN2L FAM199X STARD5 SLC35G1 CCL2 MARK1 TMEM25 KNTC1 TMED7 PPDPF HEY1 APCDD1L CLDN8 MANEAL ITGB2 GNPNAT1 CDC42EP3 ZWINT NOTCH1 CSGALNACT1 DNM1 TAF9B UBE2E2 HLA-A GET4 DHFR2 AGPAT5 KYNU KLRC3 C5orf34 NEDD4L XK S100A9 ANKRD29 DNAJB4 LTBP3 LRP1 PFAS PNPLA8 EMILIN2 ZNF680 ENTREP1 CSNK2A1 SLC22A3 HLA-DMA TMEM70 DHFR GALC IL6 PPP1R26 RIBC2 PPT1 ECM2 MPPED2 SCD5 RBM15B TLR2 CC2D1A TRIM58 WNT4 TSPAN33 PDZD8 RIF1 BLM ATAD2 WIPI2 CADPS2 CCNL2 GLI3 LRP1B CXCL2 RFC4 ZNF395 PPP2R2C FLI1 GBP2 UNC13D KIF15 TM6SF1 SLC25A21 ATP11B EVA1B JAK2 AKT3 FYB1 ANKDD1A TAP2 FAM111B MAT2B XRCC2 ANTXR2 SOD2 GFI1B SLC39A8 ANOS1 RIC8A PARPBP ASB9 RAD51 EIF2AK1 BET1 KCNS3 SNX21 ANO4 MTARC2 UBL3 HSPA4L SYTL3 MIMS2 SCPEP1 BMP7 SNAPC1 BRCA1 CHEK1 PLOD2 PRSS12 COL27A1 S100A8 GLO1 GSTA4 PDZK1IP1 MAP4K5 MEGF6 ADRB2 C1R POU5F1 CMKLR2 UBD IGF2BP1 MEST B3GNT3 LYPD1 GSPT2 MKNK2 RACGAP1 PITX2 TNFAIP3 E2F1 PTN MSC IRF7 RTN4RL2 TMPO IGF2BP3 SEMA5B RAD18 SULT1E1 HLA-DRA APBB2 EEIG2 PGCKA1 SLC16A2 RPL22 CFH ICA1 PTPN18 SDR16C5 PXDN KIF11 RXRA FCF1 PRR15L MASTL SYNDIG1 OPN3 SERPINB13 MYOT ARID2 HDAC9 SLC25A13 ZC3H12A GAS1 TMEM150A PLAT NMB APOL3 ANKS3 MIA2 MOB3B BTN3A1 SCD KIAA1586 MTMR9 KBTBD2 KIAA0586 RAB24 TNNI3 MALL SLC25A16 HOXA13 PRICKLE1 DBF4 BAMBI RALBP1 NEK3 ZBTB10 CHD4 CEP43 CDC42SE2 NDUFAF6 DTL TEF SNCAIP MX1 NDN ERBB2 CCNA2 PLK4 MAD2L2 CSRP2 ARIH2 OLR1 TTC19 PAG1 LMBRD2 ZNF92 SERPINF1 DAPK1 FOLR1 SIGIRR
Column: pone.0021646.s001.xls-mRNA24h-GeneName

Genes (370): EMILIN2 LGALS14 XK DVL1 LRRC47 LTBP3 GNA12 SPRR1B CLDN11 PLEKHA5 GAS1 CNTN1 MRPS5 ETS2 HTATIP2 SPRR1A MPPED2 ADH7 MBOAT2 ZNF395 ANKRD36B SNX7 SLC12A7 ZC3H6 BMP7 HLA-DMB ENC1 VDR SESN3 CEBPB CTSS CTDSPL PTPRR AHCY ZNF18 PIGT TNK2 VIPR1 DNAAF3 TMEM97 DAAM1 AGTPBP1 KCNS3 IPO7 VAT1 CFH PDE7A NNMT ACTA2 TRIM22 TMEM25 BMAL2 HLA-A CENPQ UBA7 ID2 CLMN APH1B IGFBP3 NAT1 COBLL1 CDC42EP3 PSTPIP2 LOXL1 DLC1 NPHP4 CLIC4 CTSA RAPGEFL1 ENTREP1 RGS2 PORCN CYP3A7 LRG1 TMPRSS11E FBN2 DEFB1 SLC25A21 NEFL NT5E HDGFL3 TMEM87B HDAC9 SYNPO PHF13 SEMA5B MYOT LY6G6C NFKB1 KDM1B DNAJB9 SLC7A8 ERRFI1 TEPSIN HLA-DRB3 YPEL2 NINJ1 INHBA TMEM154 NDN ARMCX1 NEK3 BFSP1 FABP5 ARL6IP4 FBXO7 FKBP9 HMCN1 IL13RA2 PLSCR4 TTC19 RAB27B CDH16 LUZP1 AASDHPPT DNM1 RIN2 ZNF630 ZNF410 AGK BIRC3 C1RL PITX2 MPZL1 GSTM4 FBXO8 S100A8 SECTM1 WFDC2 CTNND1 LENG8 EPB41L4B SLC44A4 UBD C3 MDK MRPL57 ZFP36L1 PANK3 AQP3 EMP2 MEGF6 GNAQ ELF1 RALBP1 TNFAIP3 MALL NUDT2 CCDC88A SRPK2 YTHDF1 CCL20 TP53 STMN3 PDZK1IP1 ADAMTS1 CCDC191 SMARCA1 FGF19 GJA1 LYPD1 PLAAT2 SRPX CFAP298 SHMT1 PRSS2 TLR2 PTX3 SLC2A9 APCS SLC16A2 ELOVL6 ZBTB14 FHOD3 PAX9 TSPAN31 SHROOM3 SPTLC2 SEMA3A ABCA5 CSRP2 PAPSS2 ZNF618 HIF1A SLC9A9 SAT1 MRPL17 HLA-DRB5 ZNF92 UBE2C SCRN1 LMBRD2 CCL2 CCPG1 URGCP KRT222 TNFSF15 WNT4 ZNF22 TSPAN3 GPC6 RAC2 GTPBP10 SPINK5 TRAPPC5 BACE2 ACADSB REEP3 RNASET2 C14orf132 CA2 SLC39A8 SPDL1 FOXC1 PRICKLE1 DEGS1 ALDH6A1 C1orf174 TTC33 ZP3 PTPN21 PLAC8 BASP1 OR5T2 ARAP3 SULT1E1 JAK2 TNFAIP2 HMBS CYTH1 COL8A2 DCN ICA1 JCAD CRLF1 KLK13 CSNK2A2 MOCOS AADACL2 ELF3 PLEKHF1 RIPK3 TMEM64 CEP72 HLA-DRA GALC MAPK8 NAPRT SRGAP2 KLK11 FYB1 CD99 EPHA1 DEPDC1B EMP1 SAA4 SP1 MITF CDKN2B FBXO32 MCM5 ACSS1 KMO CDK11B ACER3 THBS1 C1R SOX9 KRT80 MTERF1 HLA-DQA1 ANKMY2 HORMAD1 CD55 SAV1 KLF9 PPARA ST13 SNCAIP ALDH9A1 IRF1 RTP4 FXYD5 NFE2L3 ALAD CLDN1 ATP6V0D2 TC2N GFRA3 IFT172 MKNK2 ACOT4 FTL IL1B CXCL1 SLC25A12 KYNU SOD2 ASCL5 PCBP2 DAPP1 KLK10 H6PD FXR2 ITGBL1 HLA-DRB1 PALLD AKTIP NOS3 PRTFDC1 S100A9 AIMP2 HLA-DRB4 SEMA3D MAGEC2 OLR1 REEP1 SOD1 ADGRG6 DLX2 PLAT IFIT1 NDE1 DBF4 SEMA6D MPP1 SLC12A2 RNASEL LOX TMOD3 DNMBP FAIM IKBKE CYB561D2 RNF170 RPS6KA5 TPD52 ZFC3H1 NPNT EAF2 ANOS1 FOLR1 SPTSSB CYP4V2 EPHA4 PLS3 BHLHE41 FZD1 PLPP3 OSR2 SELENOP FANCC PLOD2 SUSD1 PGCKA1 SUN1 PXYLP1 RIF1 GPRC5B YWHAE GALNT18 LCN2 CAMK2N1 RASIP1 HLA-DMA C3orf52 HOXC10 FBXO25 RELB IFNGR2
Column: pone.0021646.s001.xls-mRNA48h-GeneName

Genes (213): KPNA3 ZNF22 MMP2 SLC12A6 TNS3 ELF5 FSTL1 CADM1 PCDH9 RPS10 CCDC191 TINCR SAA4 PMEPA1 PHTF2 PRSS12 SLC7A8 POU5F1 TRIM58 SNCAIP SLC16A2 LDHA ERRFI1 TMEM45B CXCL1 HORMAD1 ADAMTS1 RIPK3 TMEM200A ELOVL4 TDRP ANOS1 PITX2 SLC16A5 SRC CCL2 TGM2 CMTM3 CTSC STK17B KCNH4 SLC22A3 PLAC8 CYCS COL8A2 ITGB6 ENC1 MUC3B ZNF12 PLOD2 HMCN1 CDC42EP3 KLK11 ID2 ARHGAP26 ITGAV ARMCX1 KRTAP5-9 SEMA3D PLAAT2 RELB ANO6 BMAL1 PIGH SLCO2A1 CLDN7 NT5E SPRR1A CXCL2 MBOAT2 APCS SERPINB3 TMPRSS11E SLC26A2 DSEL EP300 SUPT20H HIF1A TSACC CCDC88A PHLDB2 PPP2R2C SP5 ADAMTS6 MOCOS OLR1 CCNL2 ADH6 AQP1 BTBD16 GNA12 DOCK3 TPST1 C14orf132 CD46 ST6GAL1 PALLD VIT PRNP SYNGR2 NFE2L3 MAGEC2 ANO4 DNAH2 SYNDIG1 HLA-DRB1 ASIC2 MPP1 TMEM237 DAAM1 SLC9A9 FBN2 PRDM2 GCLM CDH16 UGCG RPL7A ACSS1 TRIM14 KRT4 SELENOP ARFGEF3 TLR2 GATM FKBP9 CXCL3 CDCA7L VNN1 KITLG NAT1 KCNB1 FGF19 CEBPB LIN7B MITF FOLR1 DIO2 GRIK2 ZNF630 ABI3BP FRA10AC1 H6PD POLE2 CSRP2 CKAP4 KLC2 ITGB2 RESF1 ZNF618 TRAF3 ZC3H12C ANKFN1 PLAAT3 RRN3 FHOD3 TDRD9 ACOT11 RNF152 DOCK10 NTS UBA1 ATP1B1 TRIM22 ZNF300 TMEM154 HLA-B KRT84 OTOF XAF1 AGTPBP1 FN1 GHR PRPSAP1 PLSCR4 TAP2 PARP12 SERPINB4 CEP15 AQP3 NEDD4 BMAL2 PGCKA1 ATRN ADD3 SPINK5 RNF112 WFDC5 THBS1 TGFB2 MGAM INHBA TMEM125 STX8 NEDD4L NIBAN1 SRRM1 ANKDD1A BMP7 ZC3H12A LGALS14 EPSTI1 AKT3 PTGER4 HLA-A RALBP1 LRG1 BACE2 HELLS IGF2BP1 TMEM25 HLA-DOA NCOA7 MTARC2
Column: pone.0021646.s001.xls-mRNA72h-GeneName

Genes (462): BIRC3 TBC1D1 TRIM14 TUBB6 ZNF493 BACE2 ITGAV WDR1 HLA-B ALKBH5 GTF3C6 PSMB9 SUV39H2 SOSTDC1 BID CDC26 ESD BMAL2 KYNU PODXL SOD1 VMA12 NAXE PTPRR LPCAT2 MEST RNF152 PLSCR4 SLC29A1 HIGD2A IL1RAP TSPAN33 CAMTA1 MLLT11 PSMG1 STMN3 C3 SLC13A3 C2CD5 TACC2 ATP6V0D2 AKAP10 DEPDC7 ADGRA3 ELF3 MICAL2 ZBED5 SLC43A3 GHR SRPX PRKACB BEX3 CNOT12 MTARC2 EPB41L4B HAT1 SCPEP1 EIF3M ZC3H12A TCFL5 TRIM22 OSBPL3 MAGED1 IL27RA PCDHA11 RPL22 INHBA UBA7 PTPN2 KBTBD6 BDH2 RBMXL1 NOXA1 CCL2 UBE2E3 FANCI SUMO2 CLCA2 PTK2 PDZD8 ACOT7 NFYB PRSS3 ALDH3A1 PRSS22 CEP95 BIRC5 SPRR2E TGFBR3 FER MBOAT1 CKS1B IFNGR1 PARVA SYNGR2 PIGY ENC1 TPGS2 SATB1 PPA2 NGB AGPS HPS3 SMIM11 FYN PTX3 PLOD2 GSTA4 TSR1 RHOQ TTC33 LRRC42 EPSTI1 SCD BMAL1 SUGT1 CTSC RHBDF2 EEIG2 LOXL1 NDN LFNG GPX1 CD86 FAM199X IFNGR2 MAP4K5 MBOAT2 RCOR3 PLAAT3 HIF1A FBXO34 PPP2R2C NFKBIE CSGALNACT1 CXCL1 PPDPF ITGB8 GLS TMCC1 MMP13 SPRR1A COL16A1 STARD4 TXNDC9 H4C8 AIMP2 HLA-DQA1 UBR2 EIF2S2 C1S GCLM SNX21 MEX3D LHFPL4 IFI30 TRPV1 SEMA3D DUT PHF11 NABP1 BTN3A2 CHMP1B CTSH BHLHE41 PPFIA1 HEBP2 CLDN1 PAPLN PAG1 SERPINB5 FOXO1 MRPL19 RBMX SELENOW ANTXR2 SH3GLB2 CAND1 SACK1D SDK1 PSMD12 LEMD1 ANAPC13 WNT10A TNS3 MALSU1 NDUFA5 TNFSF10 FABP4 POLK TUBB3 NNMT BTBD7 LYPD1 UQCRFS1 DKK3 MOCOS ANTXR1 ZDHHC3 SRSF10 POMP ATP5ME SLC4A10 TRIM8 KRT10 SH3PXD2A TNFAIP2 SECTM1 SYNDIG1 SAA1 MYH9 CDH18 SLC22A3 PPM1B ENTREP1 REEP4 LARP1B TMEM184B CTSB CDCA7L YWHAH NIT2 TJAP1 PDZK1IP1 NOP58 CDC42EP3 NPM1 ANXA11 ZMYM6 FST CIP2A CEBPG NCOA7 CASK HNRNPDL LRFN3 POLI CADM1 COTL1 CYTH1 BACE1 SYNE2 DHRS12 OR5T2 SPTLC2 ATG2B ERH IER3IP1 TMEM248 SERPINB3 NEK3 ABCC3 LIN7B PITX2 TNFAIP3 SAA4 NID2 LCN2 HDGFL3 CA2 ALDH1A1 OPN3 PSMB10 SPINK5 MAP3K9 CEP15 PAK1IP1 RTF2 KIF13B BMP8B KLK10 TMEM25 LUZP2 SLC16A2 EMILIN2 PALLD CBR1 ANXA3 TTC17 TUBB8 PRSS2 TCEA2 ZWILCH STMN1 TNC RNF112 ATRN ACOT4 CREG2 KISS1 GAS1 RPS6KA5 PLEKHG3 CFLAR ZNF655 S100A7 XK RTP4 CYCS SLC26A2 S100A8 SLC16A5 ZC3H12C NFIB RELB CCDC88A BASP1 IL1A SERPINB4 ABHD3 ASCL5 HOMEZ FZD1 SRRM1 PORCN TLR2 BAMBI PCNA PGAM1 NMRK1 DDX10 H2AZ2 TSPAN6 UBE2C SRPK2 GULP1 TOM1L2 H2AC6 DLG5 S100A9 H3C3 GJB2 PRKCH DCN TPST1 IKBKE SEMA6D MRPS31 HSPA8 SLC9A9 STC2 ANO6 TRIM58 IFT172 ALDH1A3 PLAAT2 XPR1 SYNJ2 NCBP3 CD55 ACSS1 TPM4 PSMG2 CDKN2A TPM1 ID4 F2R DTD2 PMEPA1 SYT17 ATXN10 ZNF22 NFE2L3 MPP1 SORD SLC7A8 FHL2 FBN2 CHSY1 SPRR1B POLR1F ZNF91 CSGALNACT2 CTNNB1 ZFHX3 PARK7 CAPZB SESN3 MYLIP RGS20 MRPS24 FN1 SERPINB6 MTSS1 SETBP1 SCD5 CACYBP PGCKA1 PPHLN1 MET SYT15 CXCL3 CXCL2 ATF3 HMGB1 SEH1L KITLG HLA-DRB5 ID2 CFB HNRNPA1 HPSE EMP2 EXOSC10 MPPED2 AQP3 FILIP1L OLR1 TMX4 SOWAHC CHAF1B FTL SLC29A4 MRPL23 ZNF395 MICALL2 LURAP1L PRPSAP1 G3BP2 TK1 SLC26A11 OLFM4 ZZEF1 KIF21A PTGER4 LEPROT KCNS3 DNTTIP1 MKKS PDZD2 ILK CDC42BPG PLEKHA6 VANGL1 CAMK2N1 FLCN TRIM44 SCHIP1 PLSCR1 SLC39A8 SYF2 TNK2 COL27A1 DYRK2 WFDC2 HLA-DMA ERRFI1 GNA12 FSTL1 TAFA4 CSRP2 ASNS CIBAR1 VPS29 HSD11B2 SSU72 ATP6V1B2 LYN SLC2A4RG LAPTM4B LYRM4 EPHA1
Column: pone.0021646.s001.xls-mRNA96h-GeneName

Paper: PMC3128596
